Paper: PMC13559223
Source: Rummagene, which extracts columns of genes from supplementary tables. Genes are given as human symbols even where the study used another organism, and not in the table's order.

Column: v1.xml-Table_1-Exposures
Genes (7): CCR1, CD177, ERP27, HCK, IFITM1, MICB, SLC2A3
